Gene lists read by software from the paper's tables and supplementary files (Rummagene). Names were converted to human gene symbols, whatever the organism studied; row order is not kept.

Genes (6): CRABP2, PCNA, CTNNB1, TCF4, CDK2, LEF1
Column: animals-13-02033.pdf-0-Gene

Paper: PMC10295519
